Paper: PMC12182348
Gene lists read by software from the paper's tables and supplementary files (Rummagene). Names were converted to human gene symbols, whatever the organism studied; row order is not kept.

Column: main.nxml-Table_1-Gene_symbola
Genes (14): SERPING1, MMP2, ADIPOQ, ALB, MASP1, ADAMTS13, VWF, C1S, CFD, F2, AGT, EGFR, COL18A1, C5

Column: mmc1.xlsx-PROTEINS-Unnamed_4
Genes (80): PTGDS, ITIH3, MASP1, PLG, APOM, SERPINA5, C9, SERPINA6, ADIPOQ, MINPP1, HSPA8, PZP, EFEMP1, F10, SERPIND1, MMP2, RBP4, VTN, KNG1, FSTL1, B2M, KLKB1, CFHR5, SERPINA4, IGFBP5, C7, SHBG, ITIH2, SERPINF2, COL18A1, IGF2, CPN2, BTD, FBLN1, TNC, SOD3, CHIT1, SERPINA10, AGT, RNASE1, S100A9, FCN3, YWHAZ, CD93, IGF1, LDHA, AHSG, CHL1, CFD, PLXDC2, LDHB, FETUB, CST3, IGFBP2, IGFBP6, ITIH1, COL6A3, ALDOA, IGFALS, AFM, RARRES2, ADAMTS13, CNDP1, OAF, LYZ, THBS4, GGH, APOL1, LUM, PCYOX1, LRP1, CHGA, CRTAC1, DAG1, COMP, EGFR, ROBO4, F11, SELL, F2

Column: mmc1.xlsx-STRING_node_degree-node
Genes (61): VWF, ITIH2, SHBG, HSPA8, S100A8, PLG, LRP1, MASP1, B2M, CFD, C5, KNG1, VTN, YWHAZ, CHL1, S100A9, IGF1, C1S, SERPING1, IGFBP5, SERPINA5, IGFBP2, KLKB1, AMBP, SERPINF2, C7, ITGAL, SERPINA6, VCAM1, SERPINA3, IGFALS, IGF2, HPX, F10, EGFR, AGT, SELL, ORM1, A1BG, LDHA, IGFBP6, ADAMTS13, APOL1, F2, ITIH3, COL18A1, ADIPOQ, CRISP3, ARRB2, CLEC3B, SERPIND1, AHSG, CST3, F11, APOM, ALB, FCN3, C9, ALDOA, MMP2, ITIH1

Column: mmc1.xlsx-STRING_Functional_annot-node
Genes (116): PLXDC2, CNDP1, B2M, SERPING1, EGFR, MASP1, HPX, IGF1, HSPA8, A1BG, APOL1, RBP4, GGH, PTGDS, ECM1, RCN1, F11, S100A8, PLG, TNC, AMBP, FBLN1, F2, IGFBP5, AZGP1, C5, PCYOX1, ING2, KLKB1, THBS4, S100A9, LDHA, ADIPOQ, VCAM1, LCP1, SERPINF2, SHBG, MINPP1, FSTL1, SAA4, CRISP3, SOD3, RARRES2, DAG1, VWF, AOPEP, CFHR5, CLEC3B, COX18, ROBO4, LRG1, KNG1, TOR3A, ACOT4, IGFBP6, ALB, IGFALS, SELL, TAS1R3, YWHAZ, ITIH1, CHL1, F10, C9, ORM1, ITIH3, CD14, OAF, ALDOA, SERPINA4, MMP2, VTN, CHIT1, RNASE1, WDR87, COMP, EFEMP1, LUM, SERPINA6, CFD, ITGAL, ABCF1, FETUB, C7, SERPINA10, LRP1, IGF2, CHGA, CRTAC1, COL18A1, ITIH2, SERPIND1, AFM, SERPINA3, SELENOP, CD93, AGT, ARRB2, IGFBP2, C1S, TNRC6C, SERPINA5, FCN3, CPN2, BTD, MYH13, OBSCN, COL6A3, ADAMTS13, APOM, PZP, CST3, TGFBI, LYZ, CDKL1, AHSG

Column: mmc1.xlsx-STRING_interactions-node1
Genes (36): IGF2, FCN3, F11, AMBP, VTN, C1S, ITGAL, B2M, C7, KNG1, IGFALS, SELL, CLEC3B, ADAMTS13, C5, ORM1, PLG, AHSG, APOL1, F10, ALB, ADIPOQ, CHL1, A1BG, S100A8, MASP1, HPX, COL18A1, C9, KLKB1, F2, IGF1, SERPINA6, AGT, ALDOA, EGFR

Column: mmc1.xlsx-STRING_interactions-node2
Genes (40): C7, IGFALS, IGFBP5, ITIH2, AMBP, C9, SERPINF2, IGFBP2, LRP1, ORM1, ALB, ITIH1, IGF2, CRISP3, YWHAZ, LDHA, VWF, F2, SHBG, APOM, HPX, ITIH3, SERPING1, ARRB2, HSPA8, MMP2, S100A9, SERPINA5, SERPINA3, KNG1, MASP1, IGF1, B2M, PLG, VCAM1, VTN, CFD, IGFBP6, CST3, SERPIND1
